Source: Rummagene, which extracts columns of genes from supplementary tables. Genes are given as human symbols even where the study used another organism, and not in the table's order.

Genes (324): AAAS ABCD4 ACAA1 AHI1 AKIP1 AMBP ANAPC16 ANAPC7 ANKRD10 ANKRD26 AOPEP AP2M1 APTX ARB2A ARHGAP26 ARID4B ARL13B ARPP19 ASPH ATF7IP2 ATP2C1 ATXN3 BANP BECN1 BPNT1 BPTF BRD8 BRDT CABYR CACTIN CALM1 CAPN12 CAPRIN2 CBX5 CCDC126 CCDC14 CCDC163 CCDC66 CCDC90B CCNT1 CCP110 CDC25C CDC42BPA CDS1 CELF1 CENPI CENPK CENPV CEP44 CEP57L1 CEP68 CEP78 CHEK2 CLDND1 COA1 COMMD3 COMMD3-BMI1 COMMD4 COMMD6 CPED1 CRKL CRYBG2 CSNK2A1 CSPP1 CSTF2 CTBS CTTN DAGLB DCAF8 DCP2 DENND5A DHX58 DLG1 DLGAP5 DMAC2 DMTF1 DNAI7 DNAJB6 DNAJC2 DNM1L DPAGT1 DPP9 EEF1AKMT2 EFCAB11 EIF4A2 EIF4E1B ENAH EPB41L3 EPN2 ERLEC1 EXO5 EXOSC1 FAM13B FAM161A FANCD2 FANCI FANCL FIP1L1 FLAD1 FNBP1 FOXR1 FYN GKAP1 GLCE GNPDA1 HAUS3 HECTD1 HMBOX1 HMGN1 HMMR HNRNPA2B1 HNRNPC HNRNPD HOOK3 HP1BP3 HTRA2 HYCC1 IDI1 IFTAP ILF3 IMMP1L IMPA1 INPP5K IQUB ISOC2 ITGB1BP1 KATNA1 KCNC4 KCTD9 KLC1 KNL1 LARP7 LCOR LEPROT LETMD1 LMAN1 LMNA LRR1 MAP4 MAPDA MAPK8 MAX MBD1 MCM8 MECP2 MED20 MELK METTL5 MFSD8 MIS12 MITD1 MOK MPRIP MRRF MTIF3 MTMR3 MYCBP MYO5A N4BP2L2 NABP1 NAE1 NAP1L1 NAPG NDUFS4 NDUFV3 NELFE NF2 NFRKB NGLY1 NIF3L1 NKTR NLRP12 NRDE2 NRG4 NSL1 NT5C3A NUP54 ODF2 OGG1 ORMDL1 P4HA1 PABPC1 PABPC4 PAFAH1B1 PALS1 PAN3 PARL PARPBP PBX3 PCBP2 PCF11 PCM1 PDCD6 PFDN5 PGAP2 PHB2 PLD1 PLRG1 PNPLA8 POLB POLE2 POLI POLQ POP5 PPIL2 PPP2R1B PPP4R3A PRPF18 PRPF40A PSMA4 PSMD1 PSME3IP1 PTRH2 PUM2 QTRT2 RABGAP1L RABGEF1 RAD17 RAD51AP1 RAD54B RALGPS2 RANBP3 RBBP4 RBIS RBM15 RBM39 RFESD RHOBTB3 RHOT1 RNF17 RNF181 RNFT1 RNPS1 RO60 RPAP2 RPL13A RPL18 RPL3 RPL7L1 RPP14 RPS24 RPS7 RPSA2 RSPRY1 RUFY2 SCAI SEPTIN7 SKA3 SLC25A14 SLC28A3 SLC2A8 SLC39A4 SLF1 SMC4 SMG7 SNX14 SNX5 SOD2 SPAG16 SPAG7 SPATS2 SPCS2 SPIN1 SREK1 STAMBP STAU1 STRIP1 SUGP2 SUPT20H SYCP3 SYNJ2BP-COX16 TAF15 TAF2 TANK TASOR2 TBL1XR1 TCEANC TCERG1 TCL1B TCOF1 TERF1 TERF2 TEX30 TFDP1 TIMM17B TMA16 TMCC1 TMEM218 TMX2 TPM1 TULP4 U2AF1L4 UBAP2L UBXN6 ULK2 ULK4 UMAD1 UNK USP37 USP53 USP8 WASF1 WDR53 WHR1 WIPI2 XPO1 YLPM1 YPEL5 YTHDF2 ZBTB24 ZBTB44 ZC3H13 ZFP62 ZMYM5 ZNF195 ZNF207 ZNF410 ZNF419 ZNF518B ZNF519 ZNF559-ZNF177 ZNF587B ZNF655 ZNF821
Column: CPR-57-e13655-s002.xlsx-human_2c_morula_rMATS-GeneID; CPR-57-e13655-s002.xlsx-human_2c_morula_rMATS-geneSymbol

Genes (353): ABHD14A ACAT1 ACO2 ADARB1 ADCY7 ADD1 ADGRG6 ADK AFF1 AGBL5 AGO2 AHR AIP AK9 AKAP1 AKT1S1 AKT3 ALS2 AMBP ANKRD37 ANKS6 AP2S1 AP3B2 APEX1 ARF4 ARHGAP21 ARHGAP8 ARHGEF2 ARID4B ARPC1B ATP11C ATP2C2 ATP5ME ATP6V1E1 ATPAF1 ATRIP BAG6 BAIAP2 BARD1 BAZ2A BCS1L BID BMPER BNC1 BOD1 BRD4 BRD9 BRDT BZW1 CALML4 CASP7 CCDC24 CCNC CCNDBP1 CCT5 CD83 CD99 CDC42EP3 CDH8 CDK7 CDPF1 CELF2 CEP44 CEPT1 CFAP97 CHEK1 CHN2 CKS1B CLN6 CNTNAP4 CRLS1 CTDSPL2 CTNND1 CYB5A DCAF5 DCAF8 DCTN1 DDX5 DEPDC7 DLEU7 DLK2 DNAAF5 DTWD2 DYNLL1 DYRK1A ECHDC1 ECHDC2 EFCAB10 EFL1 EIF2AK3 EIF5A EIF6 ELFN1 EMP3 ENTREP2 ENY2 EPB41L2 ERC2 ERLIN2 ESCO2 EYA2 FAM120AOS FAM133B FAM169A FAM204A FANCD2 FBXL20 FCF1 FERRY3 FES FGF14 FLVCR2 GANC GAPDH GAS7 GDPD5 GET1 GLRX GLUL GNG2 GORAB GPAT3 GRB2 GRSF1 GTF2H2C GTF2H3 HAS3 HDLBP HECTD2 HELLS HMGA1 HNF4A HNRNPF HNRNPK HNRNPLL HNRNPUL1 HSPB1 HTT IFT74 IGFBP3 IL17RA IQGAP2 JARID2 JSRP1 KAT6B KCND3 KIF1B KLF10 KLHL7 KMT5B KRIT1 KRTCAP2 KXD1 LARP7 LDB1 LDHA LDLR LETM2 LITAF LMO7 LONRF1 LRRC8D LRRFIP2 LSM4 LY6G5C LYPD5 LYSET MAP3K7CL MAP7D3 MARS1 MAZ MBD3 MIS12 MORC3 MORF4L1 MPP7 MRPL22 MSH3 MTA2 MXRA7 MYO1C NAA20 NAA60 NACA NCALD NEDD4L NHSL1 NIBAN2 NIPA1 NIPAL1 NKIRAS1 NPIPB6 NRXN3 NSG1 NT5DC2 NTN4 NUDCD3 NUP62 OAZ1 OLFM2 PABPC4 PALM2AKAP2 PCM1 PDCD5 PDIA3 PGAP2 PHF8 PKD2L2 PLD3 PLEKHA1 PMEL PNPLA8 POC5 POLR1D PPIP5K2 PPM1N PPP2CA PPP4R3B PRAME PRKAR1B PRKN PRR19 PSMA6 PSME3IP1 PTRHD1 PTTG1 PUS10 QRICH1 RAB5B RACK1 RARA RASAL2 RASGRP2 RBPMS RETREG2 RGMB RHNO1 RHOF RIGI RIMKLB RNF130 RPL10 RPL17 RPL18 RPL21 RPL23A RPL26L1 RPL35A RPL39 RPS15A RPS23 RPS24 RPS27A RPS8 RSPH10B RSPO2 RTTN RUSC2 SAE1 SALL2 SARAF SAXO1 SC5D SDHB SEC14L6 SEC61B SERPINF2 SET SH3BP4 SH3KBP1 SIN3A SLC25A26 SLC44A2 SLC4A11 SLC50A1 SMARCE1 SMC3 SMIM11 SNX25 SNX5 SPG7 SPOP SQOR SRCAP SRRM1 SRSF7 STK32B STMN3 STPG1 SUB1 SUN1 SYNJ1 TASOR TASOR2 TBC1D1 TBC1D14 TBCD TBL1XR1 TBX5 TCF7L2 TGIF2 TIAM2 TIFA TIPARP TLCD1 TLK2 TMEM229B TMEM254 TMEM59 TMEM63B TMEM87A TMEM9 TPI1 TRAK1 TRAPPC4 TRIM39 TRIM6 TRIP10 TSEN54 TSKU TTC3 TTC7A TUBB8 TXN2 UBA1 UBAP2L UBE2C UBL7 UBXN4 UHRF1 UNK UPF1 USP11 USP36 USP7 UTP4 VDAC2 VPS52 WDR20 WDR37 WDR89 WHRN WTAP ZBTB45 ZC3H7A ZFP36L1 ZNF155 ZNF415 ZNF576 ZNF761 ZSCAN16 ZSCAN32 ZSWIM7
Column: CPR-57-e13655-s002.xlsx-human_2c_morula_SUPPA-gene_id; CPR-57-e13655-s002.xlsx-human_2c_morula_SUPPA-gene_name

Genes (414): AASS ABI2 ABLIM1 ACAD10 ACAD9 ACADVL ACSF3 ADAM15 ADAMTS14 AFG1L AKAP10 ALG8 ANGEL1 ANKHD1-EIF4EBP3 ANKRD11 ANKRD36 ANKRD36C ANKS3 AOPEP AP4B1 ARFGAP3 ART5 ATF6 ATG13 ATM ATP5MG AZIN2 B4GALT3 BACE1 BCAS3 BRCC3 BRD4 BRDT C11orf24 C11orf65 C19orf53 C22orf39 C2orf76 C5orf63 CAMLG CARS1 CBY1 CC2D1B CCDC163 CCDC73 CCNL2 CDC42BPG CDK4 CDK5RAP1 CDKL3 CENPT CEP44 CEP57L1 CEP63 CEP83 CFAP298 CFAP70 CHD6 CIMAP3 CIT CLDND1 CLHC1 CLMB CLN8 CMC2 CMTM4 CNOT2 COA8 COPE COX6B2 CPNE1 CPT1C CRELD1 CRYBG2 CRYZ CSAD CSDE1 CTDSP2 CYB561D1 CYB5R5 CYP2F1 CYP2S1 CYRIA DAG1 DALRD3 DCUN1D2 DDIAS DEMA1 DENND1C DERL3 DHX58 DIP2B DLG1 DMAC2 DNAAF4 DNAAF9 DNAJB14 DNAJC5 DPP3 DRC8 DTYMK DUSP22 EFHC1 EFHD2 EFNA3 ELOVL1 ELP2 EME1 ERC1 ERMARD ERMP1 FAAH FAM135A FAM219B FANCA FANCI FANCL FDPS FKTN FLII FOXR1 FOXRED1 FRS2 FRYL FUBP1 G3BP1 GAA GABARAPL1 GALE GATD3 GGA3 GGT5 GIGYF2 GLMP GOLT1B GPR161 GRB10 GRTP1 GTF2H1 GTF2IRD1 HAP1 HCFC1R1 HDAC6 HNRNPA3 HOOK2 HPS1 HPS4 HTRA2 HYAL3 IFT52 IFTAP IKBKG ILKAP ING4 IP6K2 IQCC IRF3 ITPA ITPRID2 JPT2 KBTBD2 KCTD3 KDM1B KIAA0753 KLK11 KMT2C LARP1B LARP7 LCA5L LENG8 LETMD1 LGMN LIPT1 LOC128462377 LPP LRIG2 LRRFIP2 LUZP4 MAEA MAGIX MAP9 MARK2 MCU MDN1 MECR MEI1 MEIOB MEIS1 METTL23 METTL25B MFF MFSD8 MIS18BP1 MISFA MKNK2 MKS1 MLST8 MPPE1 MPRIP MRPS22 MTCL1 MTERF4 MTIF3 MTO1 MYG1 MYH10 MYSM1 N4BP2L2 NAA38 NAA60 NADK NAE1 NAGA NAPB NAPG NCSTN NDC1 NDUFA3 NDUFC1 NEDD1 NEK3 NEK9 NF1 NFATC3 NIF3L1 NIPA2 NIPAL1 NKTR NME6 NOC2L NPIPB15 NRF1 NRM NSMCE2 NUP54 OCEL1 OFD1 PABIR3 PABPC1L PANK4 PARPBP PC PCGF3 PER3 PHGDH PI4KB PIGT PKD1L1 PLD3 PLEKHA7 PNKD POLE2 POLG POLM PPIH PPIL2 PPIL3 PPP1R12A PPP1R35 PPP2R5C PPP6C PPP6R2 PRH1 PRMT2 PRP4K PRR5 PSMD11 PSME2 PTCD2 PTPN2 PYCR2 QTMAN RAB15 RAB3GAP2 RACGAP1 RANBP17 RAP1B RBM44 REXO2 REXO5 RGL2 RNF114 RNF121 RNF13 RNF170 RNF212 RNF31 RNF4 RPAP1 RPGRIP1 RPL13A RPL37A RPN1 RPP21 RPSA2 RPUSD3 RSAD1 RTN2 RWDD3 S100A13 SAYSD1 SEC16A SEC23B SEPTIN12 SEPTIN7 SETD4 SETD5 SF3B1 SH3YL1 SKIC8 SLC25A28 SLC25A43 SLC27A1 SLC2A11 SLC2A14 SLC35A3 SLC35B3 SLC35D4 SLC37A4 SLC38A10 SLC38A9 SLC3A2 SLC47A1 SLC7A7 SMC4 SPAG9 SPC24 SPG7 SREK1 SRSF11 SSBP1 ST7L STAG1 STAM STIMATE STK36 STOML1 STXBP5 SYCP3 TAF1C TAF6 TANGO2 TASOR2 TATDN1 TCEA1 TCEANC TCP1 TDRKH TJP1 TJP2 TMBIM6 TMEM120B TMEM191B TMEM218 TMEM254 TMEM80 TMX2 TPK1 TPT1 TRAPPC2 TRDMT1 TRIM24 TRMT10B TRNT1 TRO TSLIG1 TSLIG3C TTLL3 TTLL4 TUBD1 TUBGCP6 TULP2 UBE3A UROD UROS USF2 USP45 VIPAS39 VMO1 VPS13B VPS4B WDR20 WDR37 WDR45B WNK3 WRN XYLT2 YAF2 YARS1 YJEFN3 ZFP69B ZMYM5 ZNF107 ZNF133 ZNF160 ZNF195 ZNF266 ZNF283 ZNF345 ZNF397 ZNF415 ZNF45 ZNF468 ZNF506 ZNF534 ZNF641 ZNF655 ZNF678 ZNF814 ZNF841 ZNF880 ZNG1C ZSWIM8 ZXDC
Column: CPR-57-e13655-s002.xlsx-human_PG_AG_rMATS-GeneID

Genes (413): AASS ABI2 ABLIM1 ACAD10 ACAD9 ACADVL ACSF3 ADAM15 ADAMTS14 AFG1L AKAP10 ALG8 ANGEL1 ANKHD1-EIF4EBP3 ANKRD11 ANKRD36 ANKRD36C ANKS3 AOPEP AP4B1 ARFGAP3 ART5 ATF6 ATG13 ATM ATP5MG AZIN2 B4GALT3 BACE1 BCAS3 BRCC3 BRD4 BRDT C11orf24 C11orf65 C19orf53 C22orf39 C2orf76 C5orf63 CAMLG CARS1 CBY1 CC2D1B CCDC163 CCDC73 CCNL2 CDC42BPG CDK4 CDK5RAP1 CDKL3 CENPT CEP44 CEP57L1 CEP63 CEP83 CFAP298 CFAP70 CHD6 CIMAP3 CIT CLDND1 CLHC1 CLMB CLN8 CMC2 CMTM4 CNOT2 COA8 COPE COX6B2 CPNE1 CPT1C CRELD1 CRYBG2 CRYZ CSAD CSDE1 CTDSP2 CYB561D1 CYB5R5 CYP2F1 CYP2S1 CYRIA DAG1 DALRD3 DCUN1D2 DDIAS DEMA1 DENND1C DERL3 DHX58 DIP2B DLG1 DMAC2 DNAAF4 DNAAF9 DNAJB14 DNAJC5 DPP3 DRC8 DTYMK DUSP22 EFHC1 EFHD2 EFNA3 ELOVL1 ELP2 EME1 ERC1 ERMARD ERMP1 FAAH FAM135A FAM219B FANCA FANCI FANCL FDPS FKTN FLII FOXR1 FOXRED1 FRS2 FRYL FUBP1 G3BP1 GAA GABARAPL1 GALE GATD3 GGA3 GGT5 GIGYF2 GLMP GOLT1B GPR161 GRB10 GRTP1 GTF2H1 GTF2IRD1 HAP1 HCFC1R1 HDAC6 HNRNPA3 HOOK2 HPS1 HPS4 HTRA2 HYAL3 IFT52 IFTAP IKBKG ILKAP ING4 IP6K2 IQCC IRF3 ITPA ITPRID2 JPT2 KBTBD2 KCTD3 KDM1B KIAA0753 KLK11 KMT2C LARP1B LARP7 LCA5L LENG8 LETMD1 LGMN LIPT1 LPP LRIG2 LRRFIP2 LUZP4 MAEA MAGIX MAP9 MARK2 MCU MDN1 MECR MEI1 MEIOB MEIS1 METTL23 METTL25B MFF MFSD8 MIS18BP1 MISFA MKNK2 MKS1 MLST8 MPPE1 MPRIP MRPS22 MTCL1 MTERF4 MTIF3 MTO1 MYG1 MYH10 MYSM1 N4BP2L2 NAA38 NAA60 NADK NAE1 NAGA NAPB NAPG NCSTN NDC1 NDUFA3 NDUFC1 NEDD1 NEK3 NEK9 NF1 NFATC3 NIF3L1 NIPA2 NIPAL1 NKTR NME6 NOC2L NPIPB15 NRF1 NRM NSMCE2 NUP54 OCEL1 OFD1 PABIR3 PABPC1L PANK4 PARPBP PC PCGF3 PER3 PHGDH PI4KB PIGT PKD1L1 PLD3 PLEKHA7 PNKD POLE2 POLG POLM PPIH PPIL2 PPIL3 PPP1R12A PPP1R35 PPP2R5C PPP6C PPP6R2 PRH1 PRMT2 PRP4K PRR5 PSMD11 PSME2 PTCD2 PTPN2 PYCR2 QTMAN RAB15 RAB3GAP2 RACGAP1 RANBP17 RAP1B RBM44 REXO2 REXO5 RGL2 RNF114 RNF121 RNF13 RNF170 RNF212 RNF31 RNF4 RPAP1 RPGRIP1 RPL13A RPL37A RPN1 RPP21 RPSA2 RPUSD3 RSAD1 RTN2 RWDD3 S100A13 SAYSD1 SEC16A SEC23B SEPTIN12 SEPTIN7 SETD4 SETD5 SF3B1 SH3YL1 SKIC8 SLC25A28 SLC25A43 SLC27A1 SLC2A11 SLC2A14 SLC35A3 SLC35B3 SLC35D4 SLC37A4 SLC38A10 SLC38A9 SLC3A2 SLC47A1 SLC7A7 SMC4 SPAG9 SPC24 SPG7 SREK1 SRSF11 SSBP1 ST7L STAG1 STAM STIMATE STK36 STOML1 STXBP5 SYCP3 TAF1C TAF6 TANGO2 TASOR2 TATDN1 TCEA1 TCEANC TCP1 TDRKH TJP1 TJP2 TMBIM6 TMEM120B TMEM191B TMEM218 TMEM254 TMEM80 TMX2 TPK1 TPT1 TRAPPC2 TRDMT1 TRIM24 TRMT10B TRNT1 TRO TSLIG1 TSLIG3C TTLL3 TTLL4 TUBD1 TUBGCP6 TULP2 UBE3A UROD UROS USF2 USP45 VIPAS39 VMO1 VPS13B VPS4B WDR20 WDR37 WDR45B WNK3 WRN XYLT2 YAF2 YARS1 YJEFN3 ZFP69B ZMYM5 ZNF107 ZNF133 ZNF160 ZNF195 ZNF266 ZNF283 ZNF345 ZNF397 ZNF415 ZNF45 ZNF468 ZNF506 ZNF534 ZNF641 ZNF655 ZNF678 ZNF814 ZNF841 ZNF880 ZNG1C ZSWIM8 ZXDC
Column: CPR-57-e13655-s002.xlsx-human_PG_AG_rMATS-geneSymbol

Genes (114): ACYP1 ADARB1 ADD1 AIP ANKAR ANKRD11 ANKRD13B ANKRD37 ARHGAP5 ARL14EP ATP5ME BAD BANP BIN2 BRPF1 CCPG1 CDK6 CFAP45 CLK3 CORO1C CPEB1 CREB1 CSNK2A2 CSNK2B CTBP1 CTSC CYB561A3 DCTN2 DDR1 DNMT3A DYRK1B ELOVL7 FARS2 FMC1 G6PC3 GART HDAC11 HDGF HK1 HSPD1 HTRA2 IFT122 JARID2 KLRG1 LANCL1 LCMT1 LIMS1 LPP MAN2A2 MATR3 MCMDC2 MDK MEIS3 METTL16 METTL18 MIS12 MORN1 NACA NAPEPLD NDUFV1 NEK9 NGLY1 NHSL1 NR1H2 NSMCE4A PASK PCNT PFKFB3 PKN1 PMEL PPP1R14A PPP1R3B PROM1 PSME3 PWP1 RAF1 RAPGEFL1 RASGRP2 RBBP4 RBM38 RBPMS RNF166 RPL32 RPP38 RPP40 RPS6KC1 S1PR5 SAXO2 SEC22C SF3A2 SLC2A11 SLC37A4 SLC41A3 SLC4A1AP SLC61A1 SMAD3 SMAP1 SNX1 SPRY2 SS18 STIM1 STXBP2 TET2 TIAM1 TIGAR TIMM17B TMEM150C TSC22D3 TTLL3 UNC79 WDR41 WDSUB1 YIPF6 ZNF420
Column: CPR-57-e13655-s002.xlsx-human_PG_AG_SUPPA-gene_id; CPR-57-e13655-s002.xlsx-human_PG_AG_SUPPA-gene_name

Paper: PMC11216927
